Paper: PMC6277999
Gene lists read by software from the paper's tables and supplementary files (Rummagene). Names were converted to human gene symbols, whatever the organism studied; row order is not kept.

Column: 40104_2018_301_MOESM4_ESM.xlsx-CG_methylation-Downstream-Symbol
Caption: with the DS group, 26,910 differentially methylated regions had a higher methylation level and 21,**4**  Table S4. Differentially methylated genes of the three types of methylated C bases. (XLSX 1582 kb)
Genes (316): A1BG, ABCA7, ABCB8, ABI3, ABL1, ABTB1, ACSF3, ADAD2, ADARB2, AGXT, AIRE, AK6, ALKBH3, ALPK2, ALX3, ARPC1A, ATP13A2, ATRIP, ATXN3, ATXN7L2, B3GALT6, B3GAT3, BAK1, BDH2, BEND7, BLK, BMP7, BRF1, BRSK1, BTD, BTK, C1QTNF12, CACNA1E, CACTIN, CASP2, CBY1, CCDC120, CCDC157, CCR8, CD164L2, CD200, CD5L, CD72, CDC16, CDK5, CDRT4, CFAP251, CHCHD10, CHRM4, CHST12, CHST15, CMSS1, CNP, COL22A1, COL6A1, COMT, CSF3, CSNK1G1, CTU2, DDC, DENND2A, DGKZ, DHRS11, DIAPH1, DLGAP2, DLX1, DNAAF4, DNAJC7, DNM1, DNTTIP1, DPP6, DPP7, DRG2, ECEL1, EEF1E1, EFHB, EGR3, ELP5, EN1, EPHB3, EVA1B, F3, FARS2, FKBP10, FKBP4, FMNL1, FOXN1, GALNT16, GDF5, GFOD1, GIT2, GLT6D1, GNAI2, GNB1L, GOLGA2, GPRIN2, GPSM1, GRIN2D, HAMP, HAUS7, HDLBP, HILPDA, HINT2, HMGCR, HNRNPC, HOXA6, HOXC11, HOXC6, HOXC9, HOXD9, HRH2, HSD17B8, ICAM1, ICAM4, IL27, IQCE, IQSEC3, IRF3, IRX3, ITGB2, ITPR1, JAK3, KATNIP, KCNG1, KCNK15, KCTD2, KIAA0319L, KIRREL3, KLK9, LFNG, LIF, LIMD1, LIN37, LINGO4, LPXN, LRRC14, LRRC24, LRRC3, LRRC61, LTBP2, MACROD1, MAD2L1BP, MAFG, MAGIX, MAPK8IP1, MBP, MCF2L, MED24, MED9, MEIG1, MEPCE, MMP14, MMP28, MPC1, MRGPRD, MTDH, MTG1, MYL11, MYL9, MYO7B, MYT1, NAA38, NACC2, NALCN, NAPRT, NBEAL2, NCAPG2, NDEL1, NDOR1, NDUFA10, NECTIN1, NMUR1, NOP2, NOP53, NUDT2, NUDT22, OLFML3, OMP, OPN4, OTUD7A, P2RY2, PBXIP1, PCDHB6, PDIA4, PDXK, PFKFB4, PGF, PHLDB3, PHOSPHO1, PIAS2, PIH1D1, PIP4K2C, PITPNM2, PKNOX2, PLA2G6, PLEKHA7, PLK3, PLPP7, PM20D1, POMP, PORCN, POU3F4, PPARA, PPP2R5C, PPP6R1, PROK1, PROSER3, PRR29, PRSS55, PSAPL1, QRFP, RAB37, RANBP2, RASAL1, RASD1, RASGEF1B, RASL11A, RBFOX3, RBM22, RBM33, RBPMS2, RFX2, RGS3, RHBDF2, RHOV, RIPK3, ROPN1, RPL18, RTBDN, RTN2, RUNDC3A, S100A2, SALL3, SCAF1, SCLY, SCN4B, SERPINB11, SERPINC1, SH2B1, SH2D3A, SH2D6, SHOX2, SIDT2, SIK2, SLC12A4, SLC12A9, SLC16A14, SLC1A7, SLC25A10, SLC38A12, SLC39A7, SLC39A9, SLC45A4, SLC6A19, SLC7A1, SLU7, SLX1A, SMARCD3, SNAI1, SNN, SORCS2, SPNS3, SRP68, STK10, STRIP1, STX5, SUMF2, SYNGR1, SYP, TBC1D13, TBC1D16, TBR1, TBX3, TESC, TESK1, TFF1, TFF3, TGM7, THRAP3, TIMM10, TIMM21, TINAGL1, TM4SF5, TMC8, TMCO4, TMEM125, TMEM150B, TMEM63C, TNFRSF19, TNFRSF25, TP53BP1, TP53I11, TREX1, TRIM8, TSPAN11, TSTD2, TTC38, TULP1, TXNDC11, UBA7, UBE2L3, UBE2L6, UBE2S, UBL4B, UBR4, UPB1, UXT, VARS1, VIPAS39, WDR45, WDR64, WRAP53, ZAN, ZBTB16, ZFHX2, ZNF319

Column: 40104_2018_301_MOESM4_ESM.xlsx-CG_methylation-Upstream-Symbol
Genes (507): A1CF, ABCB1, ABCD1, ABI3BP, ACAP3, ACCSL, ACOT9, ACTA2, ACTN2, ACTN4, ADAM23, ADARB1, ADGRE5, ADGRG6, AFAP1L2, AKAP13, AKAP4, ALLC, ALS2, AMOT, AMT, ANGPTL2, ANKRD22, AOC3, AP5Z1, APOBEC2, APTX, AQP11, ARFGEF3, ARHGAP11A, ARHGAP23, ARHGEF18, ARMCX1, ARMCX4, ARPC1B, ARX, ASAP3, ASIC3, ATF6, ATP5MC2, ATP6AP1, ATP7A, ATXN1L, AVPR2, AXIN2, B4GALNT3, BAIAP2L2, BAMBI, BBOF1, BCAP31, BCOR, BEND6, BHLHA15, BMP1, BMPER, BOLA2B, BRCC3, BTBD19, BUD23, C1QL4, C1R, CACNA1D, CANT1, CAPRIN2, CBLN4, CBX6, CCDC138, CCNB1, CCNB3, CCS, CCT8, CD276, CD38, CD44, CD7, CDA, CDC16, CDCA4, CEACAM20, CHML, CILP, CLCF1, CLDN7, CNBP, COL4A5, COL6A1, COLEC11, CRB2, CROCC2, CRTC1, CRYBA4, CRYBG2, CXCL16, DACH2, DDR2, DDX11, DEFB123, DHX32, DKKL1, DLK1, DLL3, DNAAF6, DNTTIP2, DSP, DTX3, DUSP1, DUSP15, EBP, ECI1, EFHC2, EFHD2, EFNA3, EFNB3, EIF2B3, EIF3I, EMC3, EN1, ENO3, ENOX2, EPC1, EPCAM, EPHB2, ERCC6L, ESPN, ESYT2, ETV5, FADS6, FAM163B, FAM168B, FAM171A2, FAM228B, FANCD2, FAT1, FBXO48, FER1L6, FGF10, FGF17, FGF20, FGFR2, FIG4, FOXL2, FOXO4, GABPA, GAL3ST3, GAS2L2, GASK1A, GBX1, GCGR, GDF3, GEMIN4, GGT5, GHSR, GJA4, GJA8, GLA, GLP2R, GLRA2, GNAL, GPALPP1, GPBAR1, GPN1, GPR101, GPR45, GPRASP3, GPSM1, GRHPR, GRWD1, GSPT2, GSTK1, HCAR1, HDAC11, HDAC7, HDGF, HENMT1, HJURP, HNRNPH2, HOXA2, HOXA3, HOXA5, HOXA6, HOXC10, HOXD12, HRCT1, HS6ST2, HTRA3, ICA1, ICAM5, IGFBP6, IGSF5, IKZF1, IL15RA, IL16, IL1R2, IL1RAPL2, IL27, IL2RB, IL4R, INKA2, INTS14, IRS4, ISM1, ITGA4, ITGAE, IVNS1ABP, JARID2, JPH4, KCNA5, KCNMB1, KCTD11, KIAA1614, KLHL40, KLK8, KRT14, KRT35, KSR1, LAMA5, LAMB1, LARS1, LAS1L, LCAT, LDB2, LDB3, LDLRAD3, LIME1, LLGL1, LLGL2, LMO2, LTBP2, LXN, LY6K, LYPD3, MANBA, MAOA, MAP2, MAP3K6, MAP3K7CL, MAST4, MATN4, MCHR1, MED1, MEST, METRNL, MFAP5, MFRP, MGAT1, MINDY3, MLNR, MNMIP1, MOSPD2, MPHOSPH8, MPO, MRGPRF, MRM1, MROH6, MRPS14, MSANTD4, MSL3, MTA1, MTCP1, MTHFSD, MTOR, MTSS1, MXD3, MXD4, MYO1E, MYRIP, NAAA, NALF2, NAP1L5, NCAN, NDC80, NDUFA1, NDUFB11, NEDD4L, NEUROD2, NHERF1, NKX2-5, NKX2-8, NME4, NPTXR, NQO2, NR1H3, NR4A2, NT5C3A, NTN4, NTNG2, NTRK1, NXT2, OBSL1, OGT, OS9, OSBPL1A, OTULIN, OXTR, P2RX1, PABPN1L, PACS2, PADI6, PALM, PBDC1, PCDH1, PCDH19, PCED1B, PDE4C, PDE5A, PEG3, PERM1, PFN1, PGAP6, PGLYRP2, PHLDB1, PIEZO2, PIGA, PIGY, PIN4, PJA1, PKD1, PLA2G7, PLAGL2, PLEKHA4, PLP2, PNPLA1, POLM, POLR3G, PON1, POU3F4, PP2D1, PPP1R15A, PPP1R16B, PPP1R3F, PPP4R2, PQBP1, PRICKLE3, PRKAG3, PRLH, PROSER3, PRR29, PRSS16, PRSS27, PSRC1, PTH1R, PTPN5, PUS1, PXDN, RAB11FIP5, RAB1A, RAB20, RAB3A, RAI1, RAMP1, RANBP3, RBBP7, RBFOX2, RBM10, RBM24, RBM3, RBPJL, RET, RFC3, RFC4, RHNO1, RHPN1, RIMKLA, RING1, RNPS1, ROBO3, ROR1, RPL21, RPRD1B, RPS26, RPS6KA6, RTL1, RTL9, RUBCNL, S100A2, S1PR1, S1PR5, SACK1A, SACK1C, SACK1E, SACK1F, SAT2, SBNO2, SCN5A, SELENON, SEMA7A, SERINC5, SERPINH1, SH2B2, SH3BP2, SH3GLB2, SH3RF1, SH3TC1, SHOX2, SLC15A4, SLC22A1, SLC24A2, SLC25A5, SLC30A10, SLC30A6, SLC35B4, SLC35H1, SLC38A5, SLC48A1, SLC8B1, SLC9A6, SLC9B2, SMARCD2, SMCR8, SMDT1, SMIM12, SMIM17, SMYD2, SNAI1, SNAI2, SNCG, SNX17, SOST, SOX5, SP6, SPATS2L, STAG3, STAR, STARD3NL, SURF2, SURF4, SYNE1, SYT17, TACR3, TAGLN, TBC1D25, TBKBP1, TBX5, TCF23, TEAD2, TEAD3, TESK1, TIMM17B, TIMM8A, TIMP1, TMEM106C, TMEM126A, TMEM51, TMEM64, TMEM71, TMEM86B, TMEM97, TMPRSS3, TNFRSF1B, TNFSF12, TNIP2, TNNT3, TNRC6C, TNS1, TNS3, TOP3A, TP53I3, TPH2, TPP1, TPPP2, TRAPPC12, TREX2, TRIM21, TRIM47, TRIP6, TRPC5, TSLIG3C, TWIST1, UBE2C, UBL5, UBR5, UCKL1, UPB1, UTP15, UXT, VPREB3, WARS1, WASF3, WDR44, WDR5B, WFIKKN2, WFS1, WIF1, WNK3, WNT10B, WNT7A, WNT7B, XKRX, YJEFN3, ZBED5, ZBTB5, ZC3H7A, ZCCHC14, ZCCHC18, ZEB2, ZFAND2A, ZFP3, ZFR, ZMYND15, ZNF19, ZNF22, ZNF385A, ZNF449, ZNF524, ZNF597, ZNF683, ZNF696

Column: 40104_2018_301_MOESM4_ESM.xlsx-CHG_methylation-Genebody-Symbol
Genes (26): ADGRG1, AGAP3, ANKRD10, CMIP, CSK, FBLN1, GCAT, HIVEP1, INTS9, KDM2B, MAN1C1, PARN, PLCXD3, PSD, SH3RF1, SH3TC1, SHANK2, SLC24A3, SRPX, STOM, SYNPR, TPK1, TYK2, USP24, VRTN, ZNF805
